Paper: PMC8397918
Source: Rummagene, which extracts columns of genes from supplementary tables. Genes are given as human symbols even where the study used another organism, and not in the table's order.

Column: v1.xml-Table_1-Qualitya
Genes (7): BAG6 C3 CLIC1 DIO2 MAB21L3 PLEKHM1 PRB3

Column: v1.xml-Table_3-Qualitya
Genes (11): ACKR2 ATP5PF BAG6 C2 C4A C5 C6 CLIC1 F5 MAB21L3 PLEKHM1

Column: v1.xml-Table_4-Qualitya
Genes (6): ACKR2 ATP5PF C3 C6 CLIC1 DIO2
